Source: Rummagene, which extracts columns of genes from supplementary tables. Genes are given as human symbols even where the study used another organism, and not in the table's order.

Genes (37): ARHGAP11A, ASPM, BUB1, CCNA2, CDC25C, CDCA2, CDCA8, CENPA, CENPF, CENPI, CEP55, CKAP2L, DLGAP5, ESCO2, HMMR, KIF11, KIF14, KIF15, KIF23, KNL1, MKI67, NDC80, NEIL3, NEK2, NUF2, PIF1, PIMREG, PRR11, RRM2, RUMY4, SACK1D, SHCBP1, SKA1, SKA3, SPC25, TOP2A, TTK
Column: pone.0083629.s019.docx-0-Symbol
Caption: microarray analysis, 2,032 probes (1,656 genes) showed >two fold changes in expression (Figure 2B; **Table S1**)  Top 50 genes up-regulated in S/G2/M phase in HCT116 expressing Fucci.(DOCX)  Click here for additional data file

Paper: PMC3875446
